Paper: PMC8224402
Gene lists read by software from the paper's tables and supplementary files (Rummagene). Names were converted to human gene symbols, whatever the organism studied; row order is not kept.

Column: fvets-08-674850.nxml--Gene
Caption: cDNA, TaqMan Gene Expression Master Mix (Applied Biosystems), and the appropriate primer/probe combination. See **Table 2**  Primer and probe source listCCL2CCL5CXCL9CXCL10IL-8IFN-γIFN-αIFN-βIL-10ACTBB2MGUSB
Genes (8): ACTB, B2M, CCL2, CCL5, CXCL10, CXCL9, GUSB, IL10
